Paper: PMC8424232 (part 2 of 2)
Gene lists read by software from the paper's tables and supplementary files (Rummagene). Names were converted to human gene symbols, whatever the organism studied; row order is not kept.

Column: mmc79.xlsx-Sheet1-Motif; mmc78.xlsx-Early_Transient_FP-Motif
Caption: Supplemental Data 33
Genes (23): SP4, ZBTB33, YY2, ESX1, NRF1, LMX1A, ELK3, KLF14, HINFP, HOXB2, LHX6, CUX1, NFYA, ETV4, TFAP2C, BHLHE40, BHLHE22, HES7, PAX1, TFDP1, HEY2, BHLHE41, E2F4

Column: mmc88.xls-Sheet0-2000-2021_QIAGEN_All_rights_reserved
Caption: Supplemental Data 42
Genes (2355): DSN1, MYL6B, ASB2, GJB3, RIGI, GINS2, ADPRHL1, PAG1, STK16, IFNAR2, SNX29, GTPBP2, ARPC3, HID1, FAHD1, HSPA5, MYMK, FAM171A2, LRGUK, TCP11X2, MAT2A, FN3K, KNTC1, MSRB3, GBE1, CTXN3, DNAJA2, CGREF1, PHGDH, GPAT3, LMOD2, TBCA, KYAT3, PARP9, BRINP1, PRKG2, RPGRIP1L, AUNIP, ASS1, IL13RA2, MALT1, RP2, PDCD2L, CHML, NCAPH, KCTD5, GFRA1, MN1, ABHD14B, SLCO2A1, RNF103, TMEM126A, P4HB, UNC93B1, SGO2, OAS2, CENPH, STARD8, VCAN, NAIP, CCL11, HLA-A, IL2RG, SAPCD2, PAX5, MTFR2, LRTM1, COBL, TSPAN7, CXCL10, TUBE1, FBXW4, RBM24, CASP4, ABCC4, NRK, MCTS1, SMPX, PCDH7, RASSF5, TNXB, CACHD1, CHTF18, RIN3, SORBS2, ADGRG2, CRELD2, SRPK2, IL33, ARRDC4, AHR, ACSL6, PLPP3, DDX11, KLHL33, FEZ1, STK40, DPT, BRCA2, PNMA8B, CENPI, GALNT6, FZD2, C3AR1, TMEM231, IGFBP4, GADD45A, CNTNAP4, PDP1, PLCG2, P3H3, MYL11, GARIN3, GPR153, WARS1, CEMIP, EIF2B1, MKX, SF3B1, PTTG1, TEP1, ACTC1, ATP1A2, ASPH, THBS2, RIMOC1, JUP, RASL12, AFP, SLC25A35, HS6ST1, UPP1, PITX3, IKZF2, WNT7B, GPX3, SLC18A2, RAP1GAP2, PPM1K, ABCA13, RAD51AP1, RALGPS2, CDR2L, KCNJ16, SLC25A45, SKA1, ZWILCH, MGRN1, UBL4A, AAMDC, CDC25C, PDHX, CA13, DNAJA3, GSAP, TRPC5OS, PDZRN3, MTMR4, B3GALT1, PDE4B, NEURL1, TARS1, CUBN, SH2B3, CRCT1, ULBP1, AHI1, RFLNB, IGSF9B, SLC13A5, CKS2, DNASE1L3, MYBPC2, PHF19, ABLIM3, PHF11, SERPINF1, MAP3K1, GALM, LRBA, ANGEL1, ADAMTSL2, KBTBD12, KLK3, BUB1B, EME1, KRCC1, CHRND, ZMYND10, KIF11, SYNE2, SCG2, PTN, DTX3L, CFAP69, UGDH, CAMKV, EIF4EBP1, MID1IP1, SLC29A1, BBC3, CD300LB, ZGRF1, CCN5, USP36, YOD1, PROZ, NFU1, CHMP4C, CPPED1, PKN1, XPNPEP1, HOXB13, PRKAG3, CLDN15, ACVR2B, DCLK2, CORO6, LUC7L3, HDIP1, TMEM243, GSTA5, HSPB3, ELL2, CREB5, PIGP, LRRN3, GPR39, TOP1, STARD5, ARTN, MXI1, SLC24A3, NIF3L1, MFSD6, IL12RB1, TTLL11, ATP2B1, ID1, ABTB3, PPIC, ID2, ADGRD1, MUSTN1, TMEM200A, FBXO48, BDKRB1, GRIA4, CAMK2A, MED11, TDP1, F2, TOM1, MACC1, GRAMD2B, PKM, UTP14C, SEMA4F, ZNF503, CILP, NGF, HOXB6, ALDH1L2, PSMB9, CKAP2, ABLIM1, DOCK2, CCDC102A, ESPL1, DBF4, CENPU, LDHA, DCN, DLGAP4, TES, ITGB4, MGAT4C, ART3, GDNF, JUNB, TMCC1, MDC1, FN3KRP, RTP4, ORC1, RORC, TMED5, IARS1, TENT5A, EPHB2, MAP7D1, YWHAB, MYBL1, ZDHHC14, LOXL3, PLEKHG5, STK39, UBE2G2, COX6A2, KCNA7, TMX4, MGAT5, FOXM1, MSH6, SESN3, RTTN, P2RX5, GZMH, TTK, MMP23B, KLF2, GCNT4, AIM2, SMG6, PTCH1, THSD4, SLC25A13, RBM12B, POLE, GPR37, ATP10A, SLFN13, TUSC1, CD28, CAV2, TMEM62, PLEKHH3, SLFN12L, FOXO6, SMIM19, PABIR2, ZNF598, IL1B, JPH2, ZNF124, PIK3R5, HJV, FRMPD4, MCC, CENPK, PCDH17, SMPDL3A, PLEKHH1, TP53RK, TGFBI, SHISA2, ITGB6, PSMC2, TICRR, PALM3, IRGM, REEP1, CRABP2, DENND6B, IGDCC4, DMPK, DGKD, NDUFB2, NAV3, MLLT3, ECT2, POLA1, MCM6, TIMELESS, SLC1A5, ACIN1, XAF1, TNNT1, SCTR, TREML2, FAM110C, DLST, GORAB, VARS1, DHPS, TRDN, SLC33A1, PEX11G, SGK1, ARSA, HSF4, PLA2G15, SPIDR, SLC22A4, DTL, PLK3, WWC1, MACROD1, OSGIN1, HOXB5, LTBR, ST3GAL1, PODNL1, UBA7, TUBB3, RAMP1, SLC25A20, PFKM, RANBP3L, DDIAS, TMEFF2, SMAD7, OIT3, BPIFC, CAMK2N1, GDF11, GJB4, SPRR1A, EDEM2, IRF7, PPL, CHEK2, NARS1, RHBDL2, UQCC1, PACSIN3, EEF1B2, AKT1S1, ZBTB3, CMTM4, IFT43, UNC5B, IFI16, ERMP1, UBA6, CDC6, FUT1, ACAP1, PSTPIP2, STYK1, TYMS, C14orf119, BTBD17, NIBAN1, HDC, AFDN, TMEM38A, KBTBD11, ACTG2, ACTB, ARHGEF19, PLK2, OCIAD2, CHST13, HAS1, KIF26B, EPHA1, P2RX3, GALNT18, PROCR, RASSF7, PCSK9, CDH18, NSL1, TCOF1, N4BP3, ATP1B2, EMILIN1, VEGFC, TLR2, PLIN4, MAMDC2, TMEM44, DYSF, CNN1, RAD54L, SUCO, FMN2, GBP7, FSD2, AK5, CDC14B, XIRP1, CNTNAP5, ZNF76, PINK1, HELLS, ANO1, CDCA8, F3, ZBTB7C, BAG2, TMEM86A, KCND1, GARS1, TRIM54, HEATR3, ANKRD29, TLR3, BOP1, PTCD3, CKAP2L, NYX, CBFA2T3, CERS1, NIPAL1, MIEF2, FNDC5, ASPM, AOC3, CD44, VHL, LMTK3, TTC38, MYPN, ISOC1, SCN2A, S1PR1, SYNPO2L, MGST3, PCSK6, IRAG1, TRIP13, GRAMD1B, WDR19, DEPP1, MACROH2A2, NLRC3, SKA3, CARMIL1, RNASEL, MIB2, CCDC18, TNNI2, GIPC2, NDC80, GRIN2A, DCP1B, FANCI, ANKRD28, EID2, NEIL3, MAP3K15, VDAC3, VASH1, CAMK1, LGALS2, GPNMB, ITGB7, TRIM5, RBMX, SPG11, NCAPD3, COL4A5, NUF2, TTPA, LMO4, SELP, IFIH1, TMEM45A, SLFN5, NT5M, NHSL1, UNG, TOP2A, RBM20, PIGA, AGFG1, MYLK2, BARD1, ITGB1BP2, TRPM8, ARPC5L, PTRH2, PGF, LMOD3, UGGT1, ARL14EP, ARPP21, TSPAN2, CAPN1, HTR7, MYH10, ALDH1L1, UBE2T, MYH13, CRAT, APAF1, APLN, SHMT2, EYA1, P2RY14, OSR1, SLC1A4, SRF, REXO5, HEPHL1, OAZ2, PORCN, CELA1, TCEAL5, CUL1, SRD5A1, ARHGEF37, DONSON, TRIM72, GRIN3B, FMNL2, CLSPN, SGCA, CDK10, FBXO44, HES6, LRFN3, COL6A1, CHAF1A, CHRNA1, FADS3, KCNB1, CCP110, FKBP4, PKN3, PGM5, BCL6B, NFIX, REEP6, JSRP1, PARPBP, SPAG5, TST, NAP1L3, TREM2, PDGFRA, KCNJ15, NMRK2, MB, SELENOP, MTHFD2, DHFR, IQGAP3, HERPUD1, KLF5, NXF3, PLAAT3, CDYL, SLC44A4, DDC, USP1, PDGFB, B3GNT8, SERTAD1, EGLN3, CNTN3, CAMK2B, USP29, GLIS3, USP39, PARP12, DNPH1, LZTS1, KIAA1217, DHRS7, FUZ, ULK4, SLC22A15, MRPL3, CYP2J2, DDIT4L, ARX, CDCA5, ZNF410, SQLE, ARHGDIB, SMC4, LRP8, EML6, GRAMD2A, TSPYL5, SLC9A9, ENTPD7, STXBP6, PPIP5K1, HNRNPH1, ARL4A, HK2, ANO5, FAM199X, COL6A2, MCF2L, HACD1, EIF2S2, PRPSAP2, MCTP1, DIAPH3, CCDC138, CIART, CEBPG, GJB5, NPC1, DCBLD2, RIC8A, TMEM161A, NXPH2, MYH2, MCHR1, PTGES3L, RSAD2, CACNG6, CACNA1S, TNFRSF11B, ACYP2, GAS2L3, PI15, PARP14, TEAD2, B4GALNT4, TP53INP1, ANKS3, ADORA1, ABCG1, NNMT, EFNB2, SLC25A33, SLC16A3, AMPD3, LBX1, ZBTB18, SLPI, TP53I11, CACNA1A, SEC14L1, CPQ, MIF, SCAMP5, SGCB, ART1, MAMSTR, ACTN2, MDFIC, SLC44A5, SMAGP, NGFR, CENPA, NCAM1, RNASE4, CLDN2, MPV17L, TNNC1, RPIA, INSC, SLC6A9, LAMB3, SKIDA1, PHF10, LEO1, TRAIP, BNIP3L, FXYD6, METTL22, ARHGAP19, LUM, EIF5A2, AMACR, SPON2, NPR2, ERBB3, SLIT2, SMOC2, PCDHGA9, HHIP, KIAA0513, SYN2, MCM10, SRGAP1, SOCS3, SERP2, FAM171B, KCNF1, METTL4, C11orf71, MUL1, CTF1, MXD3, NFIL3, MOB3B, DHRS4, ENO3, IFIT1B, BCL2, ME3, TTC9, ELOVL6, SUOX, CAPNS1, PTGDS, PSMC5, GJA5, EPHA7, ARL6IP5, WNT4, CACNG1, MOB2, SAXO6, LONP2, ATP2A1, NHERF1, PRR32, SUV39H2, ACTA1, ST8SIA2, B3GNT5, KCNJ2, RBM38, MYCL, WNT9A, TAF4B, CSN3, MYH6, HOOK2, NEMP2, LRRCC1, NPHP3, HOXB9, CYP3A7, RADIL, DNA2, ZYX, COPS5, C1QTNF12, MICOS13, HMMR, STBD1, SLC35G2, GNAZ, F7, HEMK1, STAC3, PSPH, NEK2, GART, SELENOH, DLGAP5, SGSM1, PRRG4, VAMP7, HMGB2, WNT10B, P4HA3, KIF15, CIP2A, GPRC5C, COL11A2, NRAP, PFKL, CUL5, NOP14, TOPBP1, CCL5, CFAP20DC, ALK, EEPD1, NXT2, NUAK1, UCHL1, HLF, HES1, ABCF2, FNDC3A, CLCA2, PSMD6, MYO18B, DNAJC27, SMIM5, RBM47, SERINC2, PER1, CREB3L1, CXCL2, LURAP1L, FAM13C, LY6E, CHIC1, C7orf25, NXPE3, TIMM10, BRF1, HELB, MYH1, ARHGAP24, XKR8, HMGA1, MKNK1, ARL4D, ARHGAP6, ANK1, EREG, SLC2A9, CASQ2, ATOSB, BCHE, TADA3, ARFRP1, FOXQ1, GPR35, PEX19, HSPA9, UBAC1, INSL6, VAMP5, ANGPTL4, ITIH2, MYOT, TSPAN33, STMN2, YPEL4, TNFRSF9, TTF2, POLD1, HELZ2, CNN2, TEKT5, OTOP1, BYSL, SBSN, CBX3, THEMIS, HAP1, ZC3HAV1, TPX2, HJURP, ATP6V0E2, SRXN1, AIG1, GBX1, BBS12, TAP1, AHDC1, ADAMTS5, SORT1, AKIP1, CPNE2, ANKRD33B, TMEM100, HSPB7, CNOT12, RECQL4, ARHGAP26, OPTC, RANGAP1, JMJD1C, HASPIN, KIF20A, CAMK2D, FASN, SLC16A12, POLR2C, RNF166, MIS18A, AHCY, KIAA0408, ABCD2, C1orf21, PGAM1, CKM, FOXC1, EPB41L5, OASL, ERI2, TRIM21, POMGNT1, CHRNG, PLAT, ACKR3, USP18, EXTL1, CEP55, CDH15, ZZEF1, NAP1L2, IFI44, PMEPA1, UHMK1, STRA6, LHPP, IP6K3, NPY1R, FOSL1, CD55, ALDH9A1, GADD45G, MGAT4A, SDF2L1, FGFR4, NDN, CPD, ALPK3, CSRP3, SUSD5, STXBP1, WDHD1, ARAP2, POLQ, LAMC3, STMN4, FPGS, SLC30A4, RAF1, TMEM252, SLC26A7, CDKN1A, ADGRL2, BPNT1, BIN1, ACLY, RASGRP3, IRF2BPL, TRIL, CEP126, BLTP3A, SV2A, GABRR2, MMP15, KCNJ12, WDR45, WNT16, AHSA1, CCN3, MCM3, ARL15, EEF2, ZNF471, GLRB, ARL4C, MKI67, GMNN, ZNF169, PTPN22, PIGM, SPATA2, IER2, ENPP5, MTHFD1L, NPR3, PRX, SLC6A17, LMNB2, SLC6A19, TMEM237, HOXB8, RNPEP, RAB7B, KCNQ4, TRIM63, DBH, APBA1, MACROD2, ADGRF3, DNMT1, SLITRK6, TUBB6, GJA1, ITGA10, HSPB6, NUPR1, TTLL5, FSTL3, PCDH1, TXNIP, RPUSD3, TACC2, MYOZ1, PDE3B, CSF2RB, CLDN1, DDX60, PDE1B, PRC1, TBX15, PGM3, GOLGB1, HTRA2, APOE, GBP3, CSF1, CALML4, GPSM2, DEPDC1B, COL8A2, METAP1, NLRP10, USP28, SERPINB7, GNG2, MCM2, PTPRJ, PATJ, SAMD9L, DIXDC1, LPAR3, RHEB, SCARA3, PGM2L1, BMP8A, FER1L6, LMNB1, BIRC5, IL2RB, FGF5, HNRNPC, NTRK3, EFCAB6, EIF4E, DNM2, NT5DC2, KLC1, FGD6, STAC, SAMD12, CD36, ATAD5, CLVS1, CXCL16, TIPARP, KIF18A, SH3GLB1, TEX9, DDX39B, ONECUT2, XXYLT1, NAA25, IL18, MGLL, MARS1, AVIL, GEM, STAT2, ANKRD10, PROK1, ATRNL1, CACNB1, H1-0, PCYOX1, SLC30A1, UCKL1, RAD18, ATAD3A, TSPAN8, DUSP14, C11orf97, HSPB1, STMN1, CXCR4, WDFY4, MAP2K6, FEM1A, INPPL1, ANAPC16, CGNL1, ZSWIM4, SLC39A6, EIF4E3, DENND3, TMEM25, TPPP3, GAS6, SLURP1, PTPN6, CTSH, CDC14A, NAPEPLD, TRABD2B, PSMG3, RGS11, TGFB3, GBP2, CINP, SASS6, SPOCK2, SERPINB2, ADARB1, ANKRD2, DKK2, COL1A1, PCLAF, GTF2I, IGSF5, GPI, CAV3, LSP1, TNNI1, UGCG, GBP4, ENPP4, RO60, PRDX2, MEAK7, DHX58, OTOG, NEMP1, ACKR4, HMOX1, GRPR, PHACTR4, FKRP, WDR47, PKIA, SGMS2, BCAM, INCENP, CBLC, TMEM38B, CDCA7, TMEM41B, HLA-E, TRIOBP, CTHRC1, CNTRL, ABCA6, JAK3, CDC42EP2, GLT8D2, DEPDC1, PYGM, ARHGEF6, VILL, NEO1, CNR1, BSG, SBDS, CASZ1, HAO1, FAM3C, ART5, MRI1, SPARC, FGFBP3, CD109, MYOM2, DENND2A, DLL1, GLDC, DNAJB5, ANAPC10, MCU, DAND5, TNNT2, HERC6, AFAP1L1, LIN28B, ADGRL1, AKAP12, MORC4, GLIPR1, IL33R, RAB6B, DPYSL2, PTGER1, STON2, TFCP2L1, BEAN1, ZNF746, STAT1, SPCS3, COXFA4L2, FYB1, RPL19, TRIM55, NCAPG, SYNC, GNL3, CCNB2, SCN1B, KLHL26, MYO18A, RBL1, RIPOR2, FBXO5, MELK, GADL1, ACTN1, LYZ, LYPLAL1, ERO1B, MCTP2, LTBP2, TRIM35, PODXL2, FARSA, MIS18BP1, SVEP1, ZNF623, TACC3, SMOC1, CEP72, LRRC8A, FAM111A, BAIAP2L1, FAM91A1, CCNB1, EDNRA, STK32B, CACNB2, PUS7L, ATP1A3, MAP4K2, OSGIN2, ACOX2, JAM3, GPT2, ARHGEF5, ARHGEF25, SVIL, SRR, IFI44L, SLC37A1, DCK, HEXIM1, TSPOAP1, CCDC91, PMPCB, SH2D6, CDK20, ALDH18A1, DLX3, AP3S1, ARMCX6, USP2, CEP295NL, BGN, GPR137B, RORB, EIF3C, TMEM71, TEAD3, PDZD2, HDHD2, AKR1B10, MAGT1, SPRED3, GHITM, TCF19, ADAM15, SPC25, DIO2, SOX9, TPD52L1, CENPF, EIF4E2, HDAC9, PDK4, TCAF2, HEYL, DMD, RNF185, VGF, TM7SF2, ERCC6L, FAM107A, OGFOD1, DNAI1, SPRY1, MCM5, SEPTIN8, PLAG1, PPP2R2B, MASTL, NPTXR, GOLM2, TJP2, TRAPPC5, LIN54, RNF144B, MAP3K8, ZBP1, ATP6V1C2, ATF5, ABHD3, CCNF, MTTP, CELSR1, DNAJC22, ARL6IP1, HMGCS1, PPP2R3C, GLA, B3GALT2, ADORA2B, MBLAC2, ATF4, GSDMD, DLG2, FHL3, OIP5, SEMA3F, SNAI1, ITGB2, HSPA4L, KATNAL2, HHIPL1, SRRM4, KIF4A, MYH7, NXPH3, ANGPT4, SESN1, AURKB, G2E3, LPL, TUSC3, FGF21, MYO1D, MYBL2, MEMO1, ABCB11, HGSNAT, ANXA11, DPP10, E2F1, SCNN1A, XPA, SH3TC2, POPDC2, PRSS35, TEAD4, POLK, CLSTN2, CDCA7L, SLC6A15, PRR11, MAP3K14, THOP1, CAPN6, FANCG, EXOC3L1, LAMA3, FAM241B, KLHL13, PRPS2, MYL12B, SRL, MADD, TMEM120B, CEP192, SLC39A11, IFFO1, RFWD3, RPL6, GLG1, SEMA3G, ZMPSTE24, SRPX2, EHD4, SLC20A1, DDIT3, POLH, GBP6, DUS4L, RAB3IL1, FBXO17, TRDMT1, ALOX5AP, MVB12B, BCAT1, AKT1, E2F8, E2F7, ACSS2, CHEK1, CMKLR1, GYG1, PRICKLE1, SRPK3, GPER1, MYH3, RASSF1, SMYD1, CLIC3, PCDH10, E2F6, TGFB1I1, C8orf48, CDCA3, GALNT7, RGS9BP, CHAC1, CPAP, ASB16, DCST1, KITLG, FAM20A, RCSD1, CAVIN4, CMPK2, FST, AP4S1, CLMN, PALB2, MPP2, TNFSF10, EIF1AD, SMPD3, PRTN3, UNC45B, VGLL3, CNNM4, ENDOV, CYB5R1, PPM1A, CCDC14, CDKL5, SLC3A2, GYS1, YBX3, SHROOM3, GCDH, C1orf116, KLHL12, RNFT2, CD274, ZNF382, CCND3, CCNA2, CHD3, HMCN1, LIG1, HERC3, PSAT1, GAP43, SOCS2, XPO1, RAB30, HIBADH, DAPK2, CCDC39, BLM, RSPO1, BACH2, PLB1, CDC42EP1, PDLIM7, GSTM2, LGALS3BP, PLK4, MYBPC1, STRBP, FMO1, CLU, CASP1, POLR3G, TBC1D25, ADRA1D, PBK, SEPTIN4, HACD2, LPIN1, CBR1, CGAS, TAF15, CDHR1, UCP2, RBM11, RHOH, NRSN1, BNIP3, ATP8A1, KLHL41, ADAMTSL1, CAVIN2, RAB11FIP1, CDC7, CDC20, WDR83OS, PLAUR, DENND2B, COQ9, RPL7L1, RTN2, CDH10, SERPINB8, ANKMY1, BICD1, HS3ST3B1, FLCN, KIF23, KIF2C, CFAP52, SARS1, TBX1, CDCA2, TAS1R1, PPP4R1, TXNL4A, ABRA, SLC12A5, FLNC, NAT2, SMPDL3B, ATP13A4, RPS6KA2, TAPBPL, ECEL1, MAFA, VEGFA, RTL3, HSF1, SIAH1, NCALD, NEFL, FANCD2, CAP2, CACNG7, FXYD5, NKD2, IL1RAP, ZNF282, SMYD4, SLC1A6, C4orf33, RTN4RL2, PLET1, ARHGAP18, SLC6A6, C5orf52, BEST1, ATOSA, CD200R1L, NT5E, MBD6, C4orf46, TAFA5, TG, DSE, KIAA1191, THEM6, COXFA4L3, PDLIM4, PBX4, UNC13D, KNSTRN, RMI2, TBC1D2, PRICKLE2, TSC22D3, PVALB, LRRC27, PDGFRL, KIFC1, NQO1, FANCA, PKHD1, PXN, BBS10, WHRN, RNF11, SAE1, DDIT4, ESCO2, PPP1R8, PLXND1, JDP2, ATP6V0D2, PKP1, DSEL, TNNT3, TMEM268, PGAP3, PASK, PARM1, POLR3GL, ARL2BP, ANKS6, MMS22L, ANKRD13B, MAD2L1, STX2, FIGN, CDK1, MPEG1, MNS1, ATF3, QNG1, ARHGAP11A, PID1, CEP85L, CENPM, TEDC1, NUSAP1, SMC2, HOXC6, HDAC11, ATP2A3, SPSB1, ATL1, ASF1B, EIF2B2, SPEF1, DEK, ITGB3, ATXN2L, TRUB2, CCND1, R3HDML, SYDE1, DPEP1, NT5C2, TMOD1, CSPP1, RBFOX1, CD40, PRKACA, COL1A2, CLEC14A, ASNS, SNCA, ZNF326, PLK1, ZNF616, DRC9, SHROOM1, MTCL3, OSGEP, FOSB, GATA3, QPCT, TRIM47, CC2D1A, MMD, PRSS56, SH2B1, CLEC10A, MAN1A1, CCDC141, NANOS1, MYOM1, PRELID2, DUSP8, RADX, XIRP2, TBC1D4, BLNK, GINS3, ADAM22, TPGS2, STARD4, LRRC8B, SPRYD4, GARIN1B, TBC1D8, SIM2, TCF23, OBSCN, ARMCX2, PDE2A, PTGIS, KCNMB2, SS18L2, KIF18B, CCN2, LMCD1, PRELP, SCO1, TPRKB, HS3ST1, RGS4, DBNDD1, SHCBP1, VASP, HEATR5B, PKP2, ANKLE1, LYNX1, H2BC11, ZBTB46, CD68, RIN1, WEE1, MCUB, INSYN1, SERPINA9, IRS1, DOC2B, PRAG1, GRIK2, LEPR, SOX8, RND1, SLC19A2, TAGLN, GNG5, DOK7, CENPE, HSD17B7, C1QTNF3, CDH17, TMEM182, AKNA, GRIP2, ZNF367, TIMM9, FGFR3, PDE10A, TMEM169, MYL1, CRLS1, PARD6G, LPIN2, FRAS1, GDF6, CHRDL1, GREM2, MTF2, GPD2, CTRB2, PCDHGC5, NDNF, ZDHHC16, PLPP7, MSANTD3, TROAP, CADM4, SIGIRR, MEIOC, REXO2, USO1, MAP9, NAMPT, PRIM1, CHN2, PRMT2IP, NHLRC4, CCDC61, NPNT, WDR62, TCTN3, SLC25A23, GRTP1, FRK, KLF12, FARSB, APLP1, PEX5L, SLC7A1, LONP1, DZANK1, LRP11, PFN2, DDR1, RHBDD1, ARID5A, BRCA1, ZNF469, MYO7B, SGO1, RYR1, DRP2, MYLK4, AARS1, MYOD1, MYH8, SYT8, PDK1, IGFBP7, KLRG2, MTA3, NCAPD2, PIMREG, NSMCE3, NSUN4, KIF21A, MMP2, DERL1, EARS2, ACP6, GEN1, PIGG, DHRS7C, TMEM184A, AIF1L, ARHGEF15, IL18RAP, MYOG, SACK1H, CNRIP1, KIF22, SFRP2, LYSMD3, FADS6, OAS1, POLE2, CDADC1, TRAF4, TRAF2, RTN4R, GTSE1, CCDC169-SOHLH2, MMAA, PDGFA, EFEMP1, RRAD, MMP10, DYNC1LI1, ISYNA1, PLXNA4, NTN1, SERINC5, SERPINH1, ZNF14, CLCA1, MAFF, FIRRM, RCAN2, CPZ, CARD10, SFXN5, MYORG, SLAMF9, MERTK, PYCR1, EMP2, YPEL3, NUP155, SLC9A2, SYT1, TNFAIP2, NR4A3, RHOJ, CCDC134, PLEKHA7, AURKA, ATP1A1, AKT2, GATA6, MPI, EIF2AK2, MDFI, C11orf16, LMOD1, CCSAP, LDB3, PPP1R13L, ABI2, FGF10, FADS2, MTHFR, HROB, SLC4A8, ZWINT, YPEL2, DKK3, LMLN, TBCC, LSS, PLCL2, CMBL, CDC25B, NCEH1, ADGRG3, PIF1, OAS3, BUB1, MGARP, KCTD19, RFC5, ST13, P3H2, UBE2C, SLC4A3, ST6GALNAC4, LAD1, CDX1, IGF2, LDLRAD3, ENO1, RILP, FLVCR2, PTEN, CDC37, PDZK1IP1, CARS1, AAAS, PPARGC1A, MYL4, SNAI2, RARB, ME2, SLC6A7, CPA4, CTSO, HGH1, CALHM5, CCNG1, EEIG2, DUSP4, MYOM3, CD84, SLC5A5, SBK3, KCTD15, RAB44, AMIGO2, PYGB, CHI3L1, RPTOR, RFC3, SLC38A7, BAG4, PAMR1, IL17RD, CAPRIN2, CDH13, MTR, GOLM1, ALDOC, BCL7B, COL12A1, DSCC1, ARMC6, HSD17B13, LRRC39, FNIP2, CELF4, HAVCR2, LARS1, SLC7A5, SNX15, EXO1, GLI1, PREB, NOL9, CHRD, IGFN1, PPP1R14C, SGCG, C1orf216, TRMT61A, IFIT2, ATG9B, FAAH, C16orf54, XDH, LRRC8E, UHRF1, TCAP, HSP90B1, THBD, DLD, AQP11, ANKRD1, TMX1, TNC, SLC4A11, MYL9, FAM162A, PIGN, GADD45B, PTPN21, CDH23, ETAA1, LRRC15, GGT7, KDM4A, ADAM8, ARHGEF26, SHANK3, AHRR, CPLX2, SPARCL1, CCNE2, MICAL1, MTBP, XPOT, UBTF, SCN5A, OLFML3, MMP3, ADCY7, SMG5, ETS2, GATM, SIGLEC10, NACA, SOX11, CEP135, OTUB2, PPP1R15A, BCCIP, CHRNB1, SLC16A2, LIN9, PDHB, DCAKD, RCBTB2, PADI2, GCNT1, HSPA13, GREB1, IRF5, MRPL32, PGK1, FILIP1, SLC25A29, NLRC5, TMEM119, LRRN4CL, TMPRSS11F, ITIH5, PHF6, THPO, RAD51, KLK11, ANLN, CCDC86, TPH2, HSPA12A, PSCA, MFAP4, GULP1, TM4SF1, MYBPH, UBE2L6, SH2D4A, MMP28, ENPP2, FBLIM1, BACE2, TMTC2, RACGAP1, BRD7, LRCH2, TGM5, ARHGEF2, TFRC, MYOZ2, TARS3, ATAD2, PHYHD1, LEPROTL1, TM6SF1, HPSE, DCAF17, C10orf71, EVA1A, TMEM150A, SHROOM4, CDC45, RHPN2, SCD, SELENBP1, MREG, ENKUR, INSIG1, SCN3B, DUOX1, SMIM10L1, PCNA, TGFB2, PDZD7, KIF14, OPHN1, SLC2A6, FBLN5, TBC1D31, WDR90, SCN4A, MAP2, HOXB4, SLIT3, TTC14, HAX1, SPRING1, UEVLD, C3, DDX46, PHTF2, NEXN, SATB1, ANGPTL6, RHOU, ITPRID2, IQSEC2, SMO, PTPN4, KLHL40, E2F2, MTSS2, CIC, MEST, CTSF, CFAP299, ISG15, SEC11C, CAMK1D, EPRS1, SHISAL1, SACK1D, AGAP2, ACTA2, LIMCH1, CUX2, SEMA6B, NADK2, ANKRD23, UPF1, PRR5L, PDE4C, NTN5, AMY2A, SHANK2, SLC49A3, NCAPG2, QDPR, TRIM2, PSMC1, ST8SIA4, LTBP3, GRHL2, SLC41A3, TP63, KCNAB3, FDXR, KLHL31, ADA, PAQR8, FITM1, KCNIP4, KIF20B, HSPE1, CYP51A1, FGD4, PLPPR3, CASQ1, FGFBP1, PSTPIP1, YARS1, FLNB, FHL2, TSPAN6, DOCK8, DUS3L, PI16, SYNPO2, RNF213, FAM117B, PCDHGA1, TMBIM1, JAGN1, COL7A1, FIGNL1, INPP5B, KCNK2, CCDC60, SPDL1, IGF2BP3, NFKBIZ, ADCY8, APOBEC2, CRY2, MOB3C, BCAN, IFIT3, PAPOLG, EGR2, ZBTB35, TNFRSF25, REP15, CX3CL1, OLFML2A, GASK1B, SIAH2, PDGFRB, MCM4, MYO5B, VLDLR, CEP152, GDF15, TRMT1, AGFG2, MLKL, GNB4, STEAP1, BRIP1, RARS1, RCC2, CAND2, SSC5D, CENPL, L1CAM, GNG7, EFHD1, ZC2HC1C, HECW2, IL17RA, PAXX, PDE1A, RND2, FMOD, PHIP, ADGRE5, KIFC3, GXYLT2, ITGA4, CCDC88C, NRCAM, LRR1, ODC1, PRKD1, FRMD5, CLBA1, CDC50A, PDE8A, SLC38A2, TRAF3IP3, TMEM131L, RTEL1, PDXK, KLF13, STIL, NEURL1B, SPRY3, COL27A1, DUSP10, ENOX1, CDKL3, RPGR, ETV4, MAPK4, RNH1, MCM7, TCIM, PTBP3, TK1, IGFBP2, ANGPTL3, PNPO, NRM, IFT38, LIPG, PCK2, SEMA3C, CFAP91, DNAJC9, LYPLA1, COQ8A, NOAZFP, GINS1, CHAF1B, SERPINE2, PC, LTBP4, CCDC149, EPHB3, GSTM3, TLCD1, KNL1, ADAMTS17, AFF3, EGR3, RAD23A, UNC80, LRRC46, CENPN, CEP128, CTSW, PKNOX2, NLRP4

Column: mmc21.xls-Sheet0-Unnamed_3
Caption: Supplemental Data 101
Genes (10): FOSB, ASCL1, GMEB2, CEBPD, CEBPB, SREBF2, CEBPE, ELF4, FLI1, PAX4

Column: mmc81.xlsx-Sheet1-Motif_1
Caption: Supplemental Data 35
Genes (12): SREBF2, FLI1, ASCL1, CEBPB, CEBPE, EN2, LBX2, CEBPD, PAX4, FOSB, GMEB2, ELF4

Column: mmc19.xls-Sheet0-2000-2021_QIAGEN_All_rights_reserved
Caption: Supplemental Data 99
Genes (20): CTSG, BHLHE40, LMX1A, TFAP2C, HEY2, ETV4, ESX1, E2F4, HES7, NRF1, SP4, ATF1, LHX6, BHLHE41, ELK3, HERPUD1, CUX1, BHLHE22, TFDP1, NFYA

Column: mmc19.xls-Sheet0-Unnamed_3
Caption: Supplemental Data 99
Genes (17): LMX1A, BHLHE22, LHX6, BHLHE40, SP4, NFYA, ELK3, TFDP1, TFAP2C, NRF1, HES7, E2F4, ESX1, HEY2, CUX1, ETV4, BHLHE41

Column: mmc35.xls-Sheet0-2000-2021_QIAGEN_All_rights_reserved_USE_OF_THIS_CONTENT_IS_SUBJECT_TO_THE_TERMS_OF_YOUR_IPA_END_USER_LICENSE_AGREEMENT
Caption: Supplemental Data 114
Genes (57): PTGER4, MYOD1, FTH1, NRF1, PPP2R2C, PPP1CB, E2F2, PTPA, SPECC1, CASP1, PPP1R3B, MBNL3, SERTAD4, PLXNA1, DPYSL4, BIN1, RAN, CPE, SH3GL3, SH3GLB1, OSBPL3, NEDD9, FOXJ3, BCL2L11, BCL2, ERI3, ATXN2, CACNA1B, SPATA2, PPP1R9B, DLGAP4, BNIP3, AMOTL2, BAIAP2, SKI, EPB41L1, HMOX1, SBSN, ATF1, PAX5, FHL1, KLF15, NEU2, HSPA8, DLG3, BAG2, AZI2, ACADS, ESYT3, GAPDH, ACADVL, BLK, SYNGR1, SYNJ2, SOD1, BIRC5, CEBPB

Column: mmc35.xls-Sheet0-Unnamed_2
Caption: Supplemental Data 114
Genes (58): PPP1CB, BAG2, DLG3, HSPA8, KLF15, OSBPL3, RAN, HMOX1, AZI2, EPB41L1, ATXN2, NSG2, BAIAP2, BAG4, ABLIM1, FOXJ3, BIRC5, NRF1, PTPA, ACADS, AMOTL2, CASP1, CACNG7, CNIH3, BCL2L11, SPATA2, SPECC1, NEDD9, ESYT3, SH3GLB1, BNIP3, PAX5, BLK, ACADVL, PLXNA1, PPP2R2C, FTH1, GYG1, GAPDH, PPP1R3B, PPP1R9B, ATF1, BCL2, DPYSL4, CCDC12, CPE, FHL1, SBSN, SH3GL3, BIN1, MBNL3, E2F2, PHKB, SOD1, CACNA1B, MYOD1, SKI, CEBPB

Column: mmc39.xls-Sheet0-Unnamed_3
Caption: Supplemental Data 118
Genes (5): KLF15, HMOX1, CEBPB, PAX5, FTH1

Column: mmc78.xlsx-Late-Motif_1
Caption: Supplemental Data 32
Genes (11): CEBPD, SREBF2, PAX4, CEBPB, ASCL1, ELF4, GMEB2, FLI1, LBX2, CEBPE, EN2

Column: mmc61.xls-Sheet0-Unnamed_8
Caption: Supplemental Data 15
Genes (11): CCNE1, TRIB3, EFNA3, CHD5, GPR141, RGS16, BCL2L11, ACOT2, ABCB1, CTH, CDKN2D
